Paper: PMC9986262
Gene lists read by software from the paper's tables and supplementary files (Rummagene). Names were converted to human gene symbols, whatever the organism studied; row order is not kept.

Column: Table1.XLSX-Tab_S1-Unnamed_1; Table1.XLSX-Tab_S2-Supplementary_Table_S2_Genetic_instruments_included_in_the_analyses; Table1.XLSX-Tab_S4-Supplementary_Table_S4_The_effect_estimates_and_95_CI_for_MR_associations_between_circulation_levels_of_cytokines_and_birthweight_BW; Table1.XLSX-Tab_S5-Supplementary_Table_S5_ORs_95_CIs_for_MR_associations_between_circulation_levels_of_cytokines_and_preterm_birth_PTB; Table1.XLSX-Tab_S6-Supplementary_Table_S6_ORs_95_CIs_for_MR_associations_between_circulation_levels_of_cytokines_and_spontaneous_miscarriages_SMs; and 1 more
Caption: Click here for additional data file
Genes (23): CCL2, CCL27, CCL5, CCL7, CSF1, CSF3, CXCL1, CXCL9, HGF, IL10, IL13, IL17A, IL18, IL2, IL4, IL5, IL6, IL7, IL9, KITLG, MIF, TNFSF10, VEGFA

Column: Table1.XLSX-Tab_S11-Unnamed_1
Caption: Click here for additional data file
Genes (5): CCL2, CCL5, CCL7, CXCL1, IL17A
